Paper: PMC8106678
Gene lists read by software from the paper's tables and supplementary files (Rummagene). Names were converted to human gene symbols, whatever the organism studied; row order is not kept.

Column: 41419_2021_3739_MOESM6_ESM.docx-0-Gene
Caption: FTO depletion largely increased the mRNA level of glycolytic gene hexokinase 2 (HK2) (Table S**5**)  Supplementary table 5
Genes (13): ACACA, ENO1, FASN, GAPDH, HK2, LDHA, PKM, SCD, SLC16A7, SLC1A5, SLC2A1, SLC38A5, TPI1

Column: 41419_2021_3739_MOESM5_ESM.xlsx-up_shFTO_vs_Control-Unnamed_8
Caption: showed that m6A peaks primarily occurred in a sequence context as GGAC (P = 3.5e10–**4**)  Supplementary table 4
Genes (539): ABCA2, ABCB7, ABCC4, ACKR3, ACOX1, ACP3, ACSL5, ADAMTS1, ADAMTS8, ADD3, ADGRF5, ADRB2, AIFM1, AKAP9, AKR1C1, AKR1C3, ALDH1A1, ALG10B, ANKLE2, ANKRD30A, ANKRD30B, ANKRD36B, ANKRD50, ANKS1B, APOC1, APOE, AR, ARC, ARMCX3, ARMCX6, ARSD, ASB8, ASB9, ASRGL1, ATP6V0E2, ATP8A1, B2M, B3GNT6, BAG4, BAHCC1, BAIAP2L2, BCHE, BCL7A, BPTF, BTG1, BTN3A1, BTN3A2, C1QA, C1QC, C2orf76, C5, C5orf15, CACNB3, CALR, CAPN10, CAPN5, CBS, CCDC14, CCNG1, CD163, CD320, CD47, CD81, CDH11, CDH17, CDH26, CENPV, CERS6, CFC1, CFC1B, CGREF1, CHCHD1, CHD6, CHRFAM7A, CHRM1, CHRNA2, CHST8, CITED4, CKAP4, CKAP5, CKMT1A, CKMT1B, CLDN12, CLDN3, CLEC11A, CLRN3, CLU, CNNM3, COBLL1, COL12A1, COL1A1, COL26A1, COL27A1, COL3A1, COL6A3, COL8A2, COL9A3, COLEC12, COMP, COX6C, CP, CPLX1, CPNE7, CRABP2, CRACR2A, CRAT, CREB3L2, CRISPLD1, CROT, CSKMT, CTSH, CYB5A, CYP2C8, D2HGDH, DAB2, DDAH1, DDC, DDRGK1, DDT, DDTL, DECR1, DEGS1, DEGS2, DEPTOR, DGAT2, DIPK2A, DLX1, DNAJC22, DNASE1, DNMBP, DNMT3A, DOCK6, DPCD, DPP4, DTNB, DTX3L, DUSP2, DYTN, EEF1D, EFNB2, EIF5B, ELL3, EMILIN2, ENGASE, ENPP2, EPB41L5, EPHA5, EPHX2, ERLIN2, ERP27, ERVH48-1, ERVMER34-1, EVL, EYA3, F5, FABP7, FAM110B, FBXL7, FCGR2C, FCGR3A, FCGRT, FGF13, FGFR1, FHIP1B, FN1, FOCAD, FOLH1, FPR3, FRAS1, FRAT2, FUT2, FZD5, GAA, GABRB3, GFM1, GGT1, GGT6, GLYCTK, GMPR, GNA11, GOLIM4, GOLPH3L, GPM6A, GPNMB, GPR35, GPR37, GRIN3A, GSC, GSDMD, GSTA1, GULP1, H2AC14, H2AC15, H2AC17, H2AC7, H2BC3, H3-7, H3C10, H3C2, H3C3, H4C2, H4C4, H4C8, HBP1, HCN1, HECTD4, HELZ2, HES6, HGSNAT, HLA-DRB5, HMGB1, HMGN5, HMX1, HMX3, HNRNPL, HOXC11, HOXC5, HPGD, HSP90AA1, HSP90B1, HSPA1B, HSPA1L, HSPB1, HSPG2, IER2, IFI27, IFI6, IFRD1, IFT57, IGFBP2, IGSF9, IL5RA, ILDR1, IMPA1, IQGAP3, IRS2, IRX3, ISX, ITPR2, JUND, KCNJ2, KCNJ3, KCNQ2, KCTD14, KDM5A, KIF13B, KIF3B, KIFC2, KLB, KLF6, KLHL24, KLHL28, KLK15, LAPTM4B, LBH, LENG9, LGALS3BP, LGMN, LOXL1, LRATD1, LRG1, LRIG1, LRP1, LRP2, LRRC31, LRRC40, LRRC4C, LRRC61, LRRN1, LTN1, LXN, LZTS3, MAGEH1, MAOA, MAP2, MARCKSL1, MARS2, MATK, MCF2L, MDK, MED20, METTL27, METTL8, MEX3A, MEX3C, MGST2, MIA2, MINDY4, MLF2, MME, MOCS3, MRC1, MT1E, MT1M, MTAP, MTDH, MTREX, MUC13, MXD4, MYBPC1, MYC, MYH10, MYO16, NAALADL2, NAP1L2, NAPA, NCAM2, NCOA2, NDRG1, NDUFB2, NOMO3, NPIPA2, NPIPA3, NPNT, NRBP2, NRN1, NSD3, NSF, NSMAF, NUDT4, OAS1, OAS2, OGA, OMP, OPLAH, OPRK1, OR51E1, P3H2, P4HB, PARP10, PARP9, PBLD, PCDH7, PCED1A, PCED1B, PCLO, PCP2, PDCD4, PDIA2, PDIA3, PDIA4, PDK4, PDLIM5, PEX6, PFKM, PGGHG, PGRMC1, PHF13, PHF6, PI15, PIK3IP1, PKDCC, PLA1A, PLA2G2A, PLCH1, PLIN2, PLIN4, PLIN5, PLOD2, PLPP1, PLPP5, PLPP6, PLXND1, PMEPA1, PNPLA7, PODXL2, PON1, POSTN, POTEF, POTEI, PPP1R3D, PPP4R1, PRKAG2, PRKAR2B, PRKCD, PRLR, PROB1, PRRT2, PSMA7, PTCH1, PTGR1, PTMS, PTP4A1, RAB17, RABL2B, RABL6, RALA, RALGAPA2, RAMP1, RB1CC1, RBM28, RBM47, REPIN1, RETREG1, RIMBP2, RIN2, RNF128, RNF41, RORB, RPL18A, RPL22L1, RPL31, RPL7, RPRML, RPS21, RPS3, RTTN, RYR2, SACK1H, SARAF, SARS2, SCARB1, SCX, SDK1, SDSL, SELENBP1, SERP1, SERPINA4, SERPINF2, SERPINI1, SETSIP, SFRP4, SFTPA1, SFTPA2, SGK2, SH3RF1, SLC10A5, SLC12A9, SLC13A3, SLC16A1, SLC17A1, SLC17A4, SLC22A23, SLC25A29, SLC26A3, SLC33A2, SLC35E1, SLC35E2B, SLC36A1, SLC37A3, SLC38A11, SLC44A4, SLC45A3, SLC45A4, SLC7A8, SLCO5A1, SMARCA4, SOAT1, SORD, SOX4, SPCS3, SPINK1, SPTLC2, SSBP3, SSTR1, ST6GAL1, ST8SIA1, STAT6, STEAP1, STEAP2, STK11, STK11IP, STMN1, STON1-GTF2A1L, SUGCT, SUSD4, SYBU, TARP, TBX1, TCEA3, TCIM, TDRD1, TDRP, TEAD2, TEX264, THBS4, THEM6, THY1, TLL2, TLR7, TM2D2, TM4SF20, TM7SF2, TM9SF2, TM9SF4, TMEFF2, TMEM121, TMEM131L, TMEM168, TMEM187, TMEM205, TMEM35B, TMEM38A, TMEM98, TMPRSS2, TMT1B, TNFAIP2, TOLLIP, TOR1B, TP53I11, TP53INP1, TRIB1, TRMT10C, TSPOAP1, TSPYL2, TTC34, TUBB2B, TXNDC16, TYROBP, UBL3, UCKL1, UGT2A3, UGT2B15, UGT2B17, UGT2B4, UQCRQ, USP51, UTP23, VCAN, VGF, VNN1, VSIG4, VWA2, WDR97, WNK2, XKR6, YY1, ZBTB10, ZC3H6, ZFTRAF1, ZNF322, ZNF343, ZNF385B, ZNF589, ZNF627, ZNF69, ZNF775, ZNF862, ZNF888

Column: 41419_2021_3739_MOESM5_ESM.xlsx-down_shFTO_vs_Control-Unnamed_8
Caption: showed that m6A peaks primarily occurred in a sequence context as GGAC (P = 3.5e10–**4**)  Supplementary table 4
Genes (304): A2M, ABCD1, ACKR1, ACTA2, ACTG2, ADCY5, ADGRA2, ADGRG2, ADRA1A, ALDH1A3, ALDH3A2, ANG, ANGPTL2, ANTXR2, ANXA6, APCDD1, APOD, ARHGEF26, ARID5A, ARMCX1, ARSI, ATAD5, ATP1A2, ATP8B4, BACE2, BLMH, BMAL1, BMP5, C1QTNF1, C1orf21, C7, C8orf58, CALD1, CAVIN1, CAVIN2, CCDC136, CCDC80, CCL14, CCND2, CD163, CD93, CDC42EP5, CDK6, CGNL1, CHGB, CKB, CNN1, COL7A1, CPA3, CPED1, CRISPLD2, CRTAP, CSGALNACT1, CSRP1, CSRP2, CTC1, CX3CL1, DCHS1, DCN, DDI2, DDR2, DEPP1, DIXDC1, DNAJA1, DPT, EBF1, EDNRA, EFS, EGFL7, EGFLAM, ELF1, ELMO3, EPHA3, EPHA7, EPRS1, ERCC1, EZH1, F3, FAM107A, FAM120B, FAT4, FBLN1, FBLN5, FCGBP, FGF7, FLNC, FLYWCH1, FSTL1, FXYD6, GAS1, GDF7, GFRA1, GIPR, GLCCI1, GLYCTK, GMPPA, GNAI1, GOLGA8K, GOLGA8O, GPC3, GPR12, HDAC9, HELLS, HEPH, HES1, HES7, HIGD1A, HMGN4, HOXA13, HOXB2, HOXD11, HOXD13, HOXD3, HPS1, HSPA12A, HSPB6, HYLS1, IGF1, IGFBP5, IGFBP6, IL1R1, INKA1, ISL1, ITGA3, ITIH5, ITM2A, ITPR1, ITPRIP, KCND3, KIF1A, KLF13, KLF2, KLHL21, KLK11, KLK2, KNL1, KRT13, KRT14, KRT15, KRT5, LCP1, LIN7C, LMOD1, LONRF2, LPAR3, LRP1, LRP5, LRRC26, LRRFIP1, LSS, LTBP4, LTF, LUM, MAF, MAOB, MASP1, MCOLN1, MERTK, METTL24, MFAP4, MMP2, MRC1, MSMB, MXRA7, MYH11, MYLK, NCOA4, NDE1, NDN, NDNF, NDUFS7, NEFH, NELL2, NES, NFIA, NFIC, NPR3, NR2F1, NRARP, OLFM4, OST4, P2RY12, P2RY14, PAGE4, PARM1, PCDH10, PCDH18, PCDHB12, PCDHB16, PCDHGC3, PDE11A, PDGFRA, PDGFRB, PDS5A, PDSS1, PEAR1, PENK, PGM5, PHC2, PIAS3, PID1, PIGV, PIK3R1, PKD1, PKP1, PLAC9, PLEKHM1, PLEKHM2, PODN, POLR2M, POLR3E, POP4, POTEG, POTEH, POTEI, POTEM, PPIL1, PRDM11, PRELP, PRMT5, PTGDS, PTN, RAB3B, RABGAP1L, RANBP3L, RBPMS2, RFLNB, RFPL2, RGPD1, RILP, RLN2, RNASE11, RND3, RORC, RPL27, RPS6KA2, RTL1, RTL8C, S1PR1, SAA2, SCN7A, SERPINA3, SERPINF1, SERPING1, SFRP1, SGK1, SLC49A4, SLIT2, SMIM14, SNAI2, SNRPN, SOCS2, SPARCL1, SPART, SPOCK3, SRD5A2, SSPN, STARD8, STAT5A, STEAP4, SUB1, SVIP, SYNE1, SYTL1, TAF13, TBC1D8, TBX3, TCF21, TESK2, TGFB3, THSD4, TIMP3, TMEM100, TMEM158, TMEM204, TNC, TNFRSF10D, TNS1, TNXB, TPSB2, TRA, TRIM13, TRIM41, TSC22D3, TUBB6, TULP1, TXNDC16, UBE2I, UNC5C, USP36, VGLL3, VSTM4, VWA5A, VWF, WFDC10B, YTHDF3, ZBTB20, ZC3H13, ZCCHC24, ZDHHC1, ZEB2, ZNF385B, ZNF423, ZNF839

Column: 41419_2021_3739_MOESM3_ESM.docx-0-Genes
Caption: Waltham, USA, as described previously19. The relative mRNA expression levels were calculated by the **2**  Supplementary table 2
Genes (6): ACTB, FTO, GAPDH, HK2, MYC, YTHDF1
